Paper: PMC5460998
Source: Rummagene, which extracts columns of genes from supplementary tables. Genes are given as human symbols even where the study used another organism, and not in the table's order.

Column: JEM_20161104_TableS1.xls-a-Supplementary_Table_1
Caption: Table S1 (Excel file)
Genes (367): PICALM, SEPTIN6, ZNF516, GTF2H4, PLEKHA1, PRCP, TTPAL, PIAS2, CALHM6, CASTOR1, CD200R1L, ITGA2, PABIR1, DGLUCY, RAB11FIP1, THADA, GUCA1B, EXO1, MCM6, KLHL24, CLCN5, HSPBAP1, CCL3L3, ZDHHC20, SPEF1, NVL, MMS22L, TRPM4, SNTB2, ZNF260, DNA2, KCNIP2, PKNOX1, ANKRD28, ZNF383, SLC25A27, KIF1B, TBC1D8, BRIP1, DDX28, TBL1XR1, ALDH2, GALNT11, TXNDC5, USP20, ATP8A2, PUF60, FAR1, DLG4, RMDN2, AK2, RASAL1, H3C6, IL6, DIP2A, TIPIN, DGKD, RHOC, SERPINB6, RLIG1, IFT25, DEPDC1B, RNF130, PTK2, H2BC17, SPON1, PSAT1, BCAS2, TNFRSF1A, PACSIN1, PXDC1, NCK2, FN1, ZKSCAN1, FRAT2, E2F2, CYP2R1, NRARP, DAPK1, ACER2, IQCE, PAQR4, PLEKHF1, GAS2L3, GLIPR2, ACSF3, RDH5, PPARG, RIOX2, FKBP2, TMLHE, CD53, KLF10, MGLL, BLMH, RBM38, THTPA, TEDC1, NTPCR, TBX21, ZNF367, ITPR1, LTK, RPS6KA2, PAK1, S100A10, EPOP, SLA, LIMD2, GPC1, C16orf96, TSACC, ATAD5, TMPRSS13, BAD, TKTL1, PLEKHG5, RPL18, SSU72, SQOR, PIK3AP1, SLC66A3, UBE2D3, TRIB3, CEP15, GUCY1B1, PTPRK, HDC, ORAI3, RPS6KA5, FHIT, ANLN, UTP14C, C3orf62, EZH2, S100A13, SULF2, SLC28A2, RAB11FIP5, TMEM231, DCDC2B, LATS2, GLIS2, PASK, IL6ST, OSBPL9, PCSK1, FBXO4, DSCC1, SSBP2, UBE2W, SMO, PGAP1, SKA3, RBM47, MAP3K3, DEPTOR, CRY2, PRKRA, SIPA1L2, PLK4, IDE, SLAMF7, E2F1, LDHB, LYNX1, RAB6B, TMIE, MSRB2, HARS2, ESPL1, TSC22D1, POMGNT1, TRIP10, GPR65, KLF7, PRXL2A, DLGAP5, P4HA1, IER5, ARHGAP39, CHCHD10, WBP1, FARP1, DBP, RPL7, RAP1GAP2, C1orf74, AMACR, PDE7A, ACVR2A, GPNMB, IL5, STRBP, PAFAH2, DNAJC6, OAS3, CLCF1, ZNF2, ATP2B1, PRICKLE1, RXRA, TCF19, SLC25A25, ABI3, NIBAN2, SELENOP, ZNF394, PTEN, UBE2D1, PTGER4, ADCK5, ACER3, TRPM6, IL3RA, TTF2, DOK2, CSF2, PCBP4, GGH, ADAP1, SPSB1, H3C15, SFMBT2, GATAD2A, SORL1, PLAAT3, ARRB1, COL23A1, IL15RA, BAZ2B, TGFB1I1, RFX3, RCBTB1, NUF2, RPS24, PCGF5, IPCEF1, FDX1, RBPJ, MYL4, RPS19, CENPW, HRH4, SNRNP25, RGS2, SLC25A4, UAP1, NKX6-2, OSBPL5, NQO2, RECQL4, CAMSAP2, NOXRED1, CHDH, CCR1, MAD2L1, CKB, PTPN9, NICN1, SLC7A8, FASLG, USP40, DUT, NEXN, UTP25, STMN2, HLA-DOB, GLCE, TACC2, GRK5, RAP2A, BEST1, MGST2, MAPK8, JAG1, ABCC1, CALU, CASTOR2, B4GALNT1, TMEM273, PRMT2IP, FFAR2, MTBP, CCN4, SPACA1, SBSN, VANGL2, MRPL19, CHST15, EPB41L5, STMN1, GAS7, SAP30, CRELD2, COL9A3, AQP3, ZBTB42, IGFBP7, ZBTB18, DTNBP1, ABCB10, CACNA1D, PRSS16, INKA2, TBX6, PADI4, PRDM11, MACIR, EML5, MPP1, IL17RB, AFAP1, MMP11, IMPACT, TRPM1, SCMH1, NBEAL2, BARD1, CSF2RA, ZBTB20, LSR, SSH2, ETFB, SCARF1, RBBP8, GNG13, KPNA2, TICAM1, ITGA1, RNGTT, CD72, SPATA24, PIF1, GADD45A, ALDH6A1, ZC3H6, GRIN2D, B3GNT5, CENPA, FRAT1, NCKAP1, KIF20B, ARHGEF11, COMT, MEX3B, ERO1A, MAGI3, USP2, SPHK2, SLC25A36, RBL2, ATL1, CENPL, TTL, ACTN2, LIPA, RPS15A, GMDS, MAP4K3, METTL23, SOAT2, MAMDC4, EHD4, NEK2, DCTPP1, RAB4A

Column: JEM_20161104_TableS1.xls-b-Supplementary_Table_1
Caption: Table S1 (Excel file)
Genes (478): CD163, RHBDL3, HMOX1, IRAK3, BACE2, APAF1, LPP, PLEKHO2, COXFA4L3, ESM1, RAB3IP, RARB, TMIGD1, XK, IL2, LDLR, TFAP4, FLRT2, SPO11, DEUP1, NR2C1, RPL30, CHN2, TFE3, SH3BP5, CFAP157, CYP11A1, AR, NUCB1, MEX3A, RTN4, CEP250, SOCS3, MGST3, CD200R1, KCTD11, FBN2, CAMK2N2, GZMK, TREML2, ARFGEF3, CRIM1, GALNT9, PRPF38A, MARVELD2, PLEKHG3, CERS4, LRRC1, GPRC5B, ACTA2, MAP9, EVI2A, SLC12A7, ITGAL, ATAD3A, SIK3, UNC5A, PPFIBP2, SPIN4, NSMCE1, ANKRD29, FNTB, JAK2, WDFY1, RPP40, EGR2, ABHD11, SUSD1, ST6GALNAC1, IGF2R, NDRG4, DPH5, LPGAT1, KIAA0040, TAF4B, TNC, BSPRY, TMT1A, PTRH1, BACH2, BCL6, TTC28, PUS7, PIAS3, MTMR7, ALAD, ECE2, ATP1A3, PPP1R15A, CIT, VCAM1, ERN1, TSC22D3, BICDL1, MNS1, MCOLN3, PRXL2C, QSER1, CDC25B, TXLNB, GRAP2, SLC2A6, FKBP5, ST8SIA6, LYSMD2, CBX6, PRDX6, LANCL3, GAS2L1, UAP1L1, SLC35F5, PRR15, ANGPTL6, COA7, IGSF23, MYL11, ZNRF3, EFHD2, TMEM106A, RBM3, MICAL3, GNG12, LRRC20, TBC1D31, DNMT3B, PFKL, PLCXD2, ADRB2, IFIT2, KLHL4, PLS3, DUSP6, RPL12, LUZP1, GRAMD4, RAB23, IL22, RHOBTB2, TRAFD1, CARHSP1, GNG5, TAFA3, C3orf38, ZNF281, B9D2, GNA14, CA12, IL9R, ARHGAP21, SELL, NMRAL1, SLC39A6, PTPN11, GTPBP4, CEP57L1, KMT5A, EMC7, TTC16, SIAH1, SIDT1, TMEM176B, TMEM38B, PATJ, GAB2, IL13, LIMK1, MACROD1, CNKSR3, PILRB, WDFY2, LAMP2, ZNF592, L3MBTL3, PLXDC1, TUT4, PPP1R13B, ME2, CMSS1, KDM7A, PIK3IP1, CACNA1E, APOBEC3B, NID2, NF2, VIPR2, CTSV, CXCR4, IMPDH1, ERP27, COL11A2, KATNAL1, TMEM237, ABCC3, PLA2G6, HSPA2, SCN11A, FGF2, TIMM9, IL21, TBXA2R, PPP1R3B, RFTN2, MTHFS, CXADR, VPS37B, CBFA2T3, EID3, SMOC2, MORN1, KIF3A, HEG1, ITGA6, RPS20, MS4A6A, KRT83, HECTD2, SFRP2, EEIG2, KCNA3, S1PR2, CERK, KIAA0753, TSPAN5, SLC36A4, NETO2, STX6, DPY19L3, LMNB1, SLCO4A1, NDRG2, GAL, NFATC2, POPDC2, USP28, NDRG3, ST6GALNAC2, SMAD7, NHSL2, CEP290, CCR7, EMC9, CLSTN1, TOB1, COPRS, ARHGEF18, RRAS2, RAPGEF6, SMPDL3A, FOXO1, AGO4, SEPTIN10, ENPP2, LETM2, SMAD1, L1CAM, PJA1, PFN2, STX1A, TJP3, CDKN1A, PALLD, CMC2, SEPTIN8, DHRS1, ACVR1B, ZEB2, KLF13, SCPEP1, EML2, TSPAN9, ENPP4, TLE1, SEC24D, FUCA2, PTGIR, METTL1, SLC38A2, H3C8, RGS12, MFHAS1, MYH3, DAG1, CELA1, HSPA13, DNAJB4, TMEM245, NUP43, MGA, PLK3, STC2, ZNF704, SLC9A9, MVB12B, FHL3, MAFG, MAP3K14, ECM1, USP24, SORCS2, GID4, CRLF2, GNB4, IFNGR2, CASKIN2, IL4R, PLEKHO1, PKP3, DUS2, RGS8, GSTM3, PLTP, SLC44A1, C3, USP3, TRUB1, DSTN, NUTF2, MGAT5, FNIP1, ARHGEF10, BAZ1A, RAB19, CALHM2, ASCL2, CELSR2, KYAT1, AVL9, MOCOS, MARS2, SNAI2, SYTL3, RREB1, LONP2, NCKAP5L, KHK, UBE3D, N4BP2, NTNG2, ABHD17C, SBK1, ACYP2, CACNA2D4, SERPINA9, IFRD2, BIK, BOLL, LY75, MAP3K5, PDLIM1, JUN, AKAP12, CDKN2B, NDNF, ICA1L, CRIPTO, GC, SMIM3, CEP85, EARS2, THRA, MAN1A1, ACOT11, RASL11A, KLRB1, DUS4L, FCRL1, PLSCR3, PBX3, HMGB2, GALNT4, TFPI, IFIT1, ZWINT, CXXC5, PFKP, TRAF4, CARNS1, METTL8, AP1S2, GPR18, GFRA2, DIPK2A, IMPA2, HSF2, SH3PXD2A, TNFSF13B, STK39, ID2, IL6R, CENPN, IL4, CEBPD, STON2, TICRR, ASAP2, GRWD1, MID1IP1, RAB8B, DOCK9, IBTK, VDR, CEP68, RCAN3, PYROXD2, CDC42EP4, MAP1LC3B, ALMS1, ASAP1, HLF, NLE1, MSMO1, IER3, METTL13, TET3, PYGM, GPR155, CD55, CELF2, SRM, THEM4, ZNF839, TNFSF8, PLCB2, CDK5R1, MID2, IL1R1, FURIN, RELT, CD302, C18orf54, DTX3, APOE, CPNE7, CNR2, PIPOX, SESN1, LNX2, CENPV, SMTN, NF1, CTSB, RYR1, PTPN3, TGFB3, DIO2, LRATD2, TRIO, PKD2, LEPROT, FUT8, SRXN1, ST3GAL5, MCOLN2, OPTN, IRF6, FAM241B, EIF4G2, CHN1, PCDHGA4, MATK, DCBLD2, SLC30A7, RPL23, DENND4C, CD2AP, DENND11, FRMD6, TCP11L2, CD8B, ARHGAP15, CARD6, MTHFD1, TTC27, AIF1, SEC11C, PLEKHA7, LGALS1, MAP2K3

Column: JEM_20161104_TableS1.xls-c-Supplementary_Table_1
Caption: Table S1 (Excel file)
Genes (501): ADD1, LRATD1, CZIB, GTPBP3, TRMT10C, DHCR24, CTC1, POLE2, ARFGAP3, RAB43, RB1, KLHL6, DHODH, NOB1, ZFPM1, EID2, IDI1, SLC39A14, GNA13, ZFYVE28, PTPN22, RALGPS1, RASA3, TMEM86B, IER2, FNBP1, C6orf89, ZNF559-ZNF177, ANTXR2, USP36, TNFAIP8, NSMAF, GCH1, DPP4, VASN, SGPP2, PATZ1, TMEM64, PRXL2B, SNX8, CORO2B, VEZF1, SPRED1, DUSP16, PPIG, EMP3, TIMM8A, CNOT12, STAT4, ARC, TTLL5, THUMPD1, EFNB2, CD5L, RASGRF2, PRMT3, RIPOR2, ABLIM2, ZAP70, TRMT61A, ANXA6, SH3BP1, SLC25A42, GPR137, DUSP23, PAM, KBTBD11, WSCD2, ARSK, SLC17A9, QPRT, CDKN2D, SNX10, PANK3, DCK, SAMD10, SIKE1, NRAS, KLF6, CREB3L2, CCDC126, SHFL, CYTH1, UBAC2, ANKRD13B, TSPAN13, SLC10A1, WASHC3, GRINA, AP3S1, CST6, RYR3, BLTP1, RBMS2, TMEM218, TRAK2, STT3B, CHST10, ADK, FHDC1, BCL2L13, PPP1R16A, ATP2B4, ALDOC, DENND2B, GSTK1, RIC1, SYTL1, PGM1, C22orf23, KIRREL3, CD47, GGT7, SYPL1, PLD4, TMEM41A, ZNF397, KLHL21, HSPA9, USP18, ZNF703, LGALS9B, NFXL1, FGF13, SFMBT1, NPY, SLC39A8, EIF4E3, GPR137B, HIVEP2, RPL5, ACAA2, MITF, UNC5CL, ARL3, FBXL6, NIN, PPRC1, ANG, ICAM4, GBP7, MYPOP, BMAL1, PACC1, CTRL, POLR3B, KAT2A, YAE1, HSPA4L, SLC40A1, ITPR2, TRIM8, FAM174A, PCOLCE2, DCAF1, CPM, IQGAP2, MGAT4A, STAMBP, SLC46A1, EML4, BTLA, KRT6B, PANK1, RNF149, KIFAP3, SEC63, CEBPB, PGAM2, TMOD3, CORO1A, SLC35D4, ADAMTS3, TANK, RYBP, IFIH1, GRK3, TMEM256, WDR43, GPCPD1, LRRC8D, NTF4, PUS7L, DKC1, APH1B, INPPL1, CCDC88A, GAB3, UBXN11, MPP2, BYSL, DCTD, RNASET2, TRPT1, PACS2, PLEC, TXNIP, ANKRD12, RARA, HEATR1, TCF4, RDH12, RPS25, FAM131A, TENT5A, PPP3CA, TMPRSS15, PRPS1, PRKD2, TIPARP, EFCAB9, USP6NL, SLC7A5, JAZF1, JAK3, STN1, ADPGK, RRAD, SMOX, CEP95, AMPD3, ADA, PCYOX1L, DRAM1, CYTIP, SMAD5, SIMC1, SLC43A2, CHD9, ARHGAP5, SPRYD7, ZDHHC15, SH2D1A, TRIM27, RPS9, TMEM65, GNL3, EI24, TP53INP2, KLHL42, EGR1, RTL8C, AFG2B, SYK, NENF, RCAN1, STK38, GEMIN6, PAQR8, CSTPP1, KDSR, UBE2E2, SETX, USP22, ESYT1, SGF29, BNIP2, SUV39H2, DSEL, ARID3B, PIM3, UNKL, MYB, NCLN, RELB, SLC4A1, COQ8A, STAM, NLGN1, MRPS6, CFLAR, ATP9B, CRLF3, PMVK, PTGES3L, NTN1, BAIAP2, TMEM86A, CASK, SLAMF6, TBC1D2B, SKAP2, SLC2A9, HFE, FANCI, SCN8A, MISO1, OLR1, TGFBI, COG8, KLHDC2, SLC4A8, KIF13B, DIPK1A, MRC1, TTC13, RPS18, SLC5A3, OTUD7B, NAA25, TULP3, HERC3, CFAP210, H1-2, RNF19A, LCP2, SMC6, ANXA3, HLA-DRB5, PLEKHM3, GBP6, LRRC8C, KANSL1L, PAFAH1B3, TIMP2, SCO2, ZBTB8A, ATP8B2, TTYH2, OTULINL, LRRC8A, POLR3E, MSRA, MINPP1, UBL4A, EIF3J, RPL14, SPATA6, MYO6, NOL8, SERPINA12, AKAP19, ZNF438, SEC22C, SCLY, TNNT1, IRAG2, PDLIM7, PELI1, FBXO17, RGS3, AQR, C1QB, SMAD4, HLA-DQA1, TTBK1, LRRN3, RHEBL1, RCN2, TPCN1, SNX11, FYN, FRYL, WDR89, PPT1, GNPTAB, ADCY9, GPATCH4, RALA, RGS19, DTWD2, ZNF442, PCSK4, HES5, HACD3, LDLRAD3, MALT1, NOL10, SLC41A1, NOP56, SAP18, CDC14A, GNA12, PRRT2, SELPLG, CHEK2, ITPR3, NRM, PTP4A3, DOK1, TIMM17B, MFSD11, FOCAD, TARS3, RPL3, CA11, KLF2, MAFK, RWDD3, MINK1, PLXNA3, SERPINI1, SMAP1, MYBBP1A, KBTBD8, GPR35, NR4A3, C1QBP, ECE1, LFNG, COLGALT1, SEC14L1, RAB27A, ARSB, HPCAL1, SUOX, IDH2, RPS6KC1, RPS13, IGF2BP3, FPGS, TRABD, AKAP13, PPM1J, AMER1, NRF1, TNFRSF10A, TRAT1, H2AC25, MCUR1, DENND6B, TMX4, DUSP7, CD80, POLR1A, ZNF706, POLR3D, SERINC5, LAX1, GEMIN5, DPH2, TF, TUBA4A, IL17RA, SOS1, MYC, UBE4A, HLA-DQB1, NANOS1, TOR3A, SVIL, SPNS3, MRPS14, FRY, GPR153, AFG2A, LIPT2, NR2F6, SIGLEC9, ZFP41, FLT3LG, NDRG1, GLOD4, PILRA, GGCX, NEK7, TCN2, CNP, AKAP6, ENDOG, SLC26A2, PPP2R5A, TNFRSF12A, PIK3R1, TDRKH, VCL, RSAD2, DNASE1, PPP1R3E, MEF2D, GFOD1, ATOSB, NABP1, NAT10, IFFO2, ARID5B, SLC26A11, GLYCTK, INPP5A, EXT1, CAD, DAB2IP, PMEL, SAC3D1, RASGEF1A, PUS3, CSF1R, RANBP10, ST3GAL3, ZNF219, ISOC1, MAP3K9, UBLCP1, SDCBP, ATP6V0E1, HOMER1, CDS2, ITGAV, DCUN1D4, ARHGAP31, CFAP126

Column: JEM_20161104_TableS1.xls-d-Supplementary_Table_1
Caption: Table S1 (Excel file)
Genes (149): CIP2A, TOP2A, BCL2L1, PRR11, SLC2A3, NOL4L, SYNE3, NCAPD2, RFC3, HOPX, SLPI, GTF2IRD1, HASPIN, APBB2, NRP1, RAMP1, CISH, SIVA1, PRDX4, CDC45, PBK, CCNA2, KIF2C, AURKA, MCM5, DLG5, PCYT1B, CNGA1, SLC30A4, SLC35F2, SNX9, LMAN2L, TNFSF10, SLC52A3, ESCO2, LZTFL1, CENPF, PRRG1, DHFR, H2AC6, CKS1B, BIRC5, CKAP2L, GINS1, POLA1, TTYH3, ENTPD1, PRC1, PLK1, RAD51B, RRM1, CORO2A, CCR8, FABP5, RRAGD, COBLL1, HEMK1, TASL, ARHGAP11A, CD86, EPAS1, PLCB3, TUBB2B, E2F8, CHSY1, KNL1, SNN, MCTP1, NUSAP1, PDLIM5, CYSLTR1, SELP, SWAP70, SERINC3, IL10RA, SPC25, KLRD1, BMPR2, GUCY1A1, KCNMB4, CLMB, DENND5A, IL33R, XCL1, MCM3, HLA-DMA, CAPN3, ZBTB10, BCAT1, RAMP3, HELLS, CCRL2, SRC, CAMK2N1, RNF32, POLE, CENPH, TNFRSF18, ERCC6L, GSTA3, F2R, SHCBP1, ART3, F2RL1, SCAMP1, RFLNB, GATA3, CDKN3, CDCA3, DIAPH3, UBE2C, SOCS2, CCR5, XDH, MCTP2, INPP5F, HAVCR2, BUB1, FEN1, DKKL1, ACSBG1, BRCA1, HPGDS, HK2, DNAH8, RNF144A, TNFRSF1B, TMCC3, CDC6, CDC20, GPR34, KHDC1L, TNS1, ROM1, SGO2, KNSTRN, MYBL2, PROS1, TLE4, GMNN, ACOXL, CLDND1, FOXM1, SPAG5, HIPK2, DOP1A, SLC16A10, LTB4R, APP

Column: JEM_20161104_TableS1.xls-e-Supplementary_Table_1
Caption: Table S1 (Excel file)
Genes (534): ENDOD1, PRELID2, TRIP13, PXYLP1, CENPK, ACTG2, TMBIM1, RNF128, ATP6V1G2, CSF1, GALNT6, SYNGR2, SLC22A15, SYT11, GPRIN3, ARHGAP29, ANKLE1, CERS6, CD44, ASNS, METTL27, CYFIP1, KLF12, RABGAP1L, PLEKHA8, PPM1L, ZNF518B, TSPAN31, SLC12A2, NCAPG, SPICE1, GLRX, SUSD4, FAM110A, TMPRSS3, NCAPG2, LDAF1, CTLA4, GRAMD1B, SLC49A4, TJP2, CASP3, NSMF, PRF1, SOSTDC1, ATXN7L1, GADD45B, BHLHE40, PEX11A, ARNT2, RAPGEF4, CENPP, SLC25A53, GABRR2, RAPH1, TGM2, CD83, FAM124B, RAD51AP1, RGS16, VWA5A, ADORA2A, RNF157, CCDC28B, CENPE, LYZ, BMP7, MTSS1, SLC39A4, P2RX7, ST6GALNAC3, PLEK, ZNF316, EEA1, TG, TANC1, DAPP1, CKAP2, KNTC1, ATP9A, PTPRJ, ARHGEF12, IKBIP, KLHDC1, SLC15A3, PRKCA, GALM, NFIL3, PHACTR2, PLAGL1, RILPL2, NCAPH, TPI1, GCNT1, POGLUT2, ATAT1, TNFSF14, IFI16, MARCKSL1, S1PR1, PKDCC, GGT5, ST14, GNAQ, ATXN1, UNC93B1, TBC1D4, ZDHHC14, ARHGAP19, MXD3, VSIG10, IFT80, MYO1F, NIBAN1, VIPR1, KIF4A, C9orf152, LIG1, BUB1B, CIBAR1, TNFRSF8, BAG3, E2F3, AFP, GPM6B, CDK6, PLAC8, HNRNPLL, FGL2, AHI1, ACTN1, CKS2, H1-0, ANGPTL2, RUNX2, GPR83, LGALSL, ABLIM1, BAIAP3, ATP1B1, SLC25A23, SLC45A4, GFI1, TPX2, CXCR5, SATB1, XKRX, FOXK1, VMP1, RGS11, PLPP2, TSPOAP1, PDLIM4, MIS18BP1, SLC9A7, KIF5C, TK1, SMPDL3B, GPR15, SUSD2, AHNAK, AHR, EGLN3, GABARAPL1, TNFSF11, LITAF, ZCCHC18, ITPRIPL2, SH3RF1, IGFBP4, SLC4A7, KIF18B, GARIN3, WEE1, ALS2CL, ITIH5, UST, GPR68, LOC728392, CLDN12, MAP2, CCL5, BATF, CCDC22, PPFIBP1, NEU3, C1orf21, PRNP, TGFBR3, ATF6, ZNF354C, S100A4, CXCR6, ARRDC4, TOX2, SKA1, APOBEC1, NACC2, CHTF18, RRM2, LIF, GRAMD2B, CHIC1, OVGP1, B4GALNT4, PRDM5, SPOCK2, EMID1, PGLYRP1, KREMEN1, MELK, TACC3, CDCA5, SPC24, MDFIC, GSAP, AXL, IKZF2, CEBPA, PDK1, CLSPN, ADH1C, PDCD1, SLC43A1, ST8SIA1, DHRS3, CTSZ, LIX1L, KLK3, LY96, RORC, SLC43A3, RNPEP, CDCA8, ANXA1, DCXR, ADAM19, TRIM2, SH3BGRL, TYMS, MAP3K8, KCNK5, GRHL1, RGS1, LAG3, CHST2, SCCPDH, CEMIP2, CASS4, MYO1C, SLC29A1, LPIN2, PLOD2, HLA-A, DUSP14, RASGRP2, HPSE, PLXNC1, DNTT, EBI3, LPXN, MYADM, NSD2, CHST11, TMEM176A, CXCL10, ABI2, SIX5, PLCL1, POGLUT3, PTPRS, RGMB, AKAP7, FAM43A, CDK1, FOXP3, TNFRSF4, RAI14, SDR39U1, AP3M1, BPNT1, SYNPO, CYP4V2, LMO4, REEP3, NT5E, CAPSL, GGT1, KCNQ5, ALDH7A1, PPP1R3F, ITGAE, CCR6, LAPTM4B, CD82, MCM10, DECR1, JDP2, G0S2, NAIP, KSR1, PCED1B, RSPH3, REPIN1, LAMC1, IRF4, LEF1, CCHCR1, SLC7A10, LYPD6B, ZNF652, MYO1E, RACGAP1, CHEK1, TET1, BCL2A1, IL18RAP, PLSCR1, USP53, OASL, LDLRAP1, SYCE2, EVI5, IL12RB1, PEAK1, MKI67, IFITM3, MAP6, NPC2, NEIL3, ABCB1, ASF1B, ATCAY, BRDT, CASP7, SCML4, ATP5IF1, AKR1E2, CPD, RYK, GALNT10, NFATC1, SEMA7A, PCGF2, RNASE4, FARSB, ANXA4, ECEL1, PCLAF, TRIB1, IL2RB, HLA-DMB, DOCK6, ASPM, MRGPRE, AMIGO2, C1QC, ECT2, ALCAM, PIK3R5, TEC, PENK, CCL1, CST7, ARHGAP20, PDCD1LG2, ST3GAL2, TTC39C, GEMIN8, NKD2, HIP1, ICA1, NME4, FIGNL1, MYO10, STXBP1, PLEKHB2, SLFN13, SHTN1, DYNLT3, POU2AF1, UHRF1, PON3, INCENP, CLIP3, AMPD1, EHD1, SLC25A24, ITM2A, GUCD1, PEAR1, IFITM2, PSRC1, VAMP5, PTPN5, ODC1, CD38, ARHGAP12, RAD51, ETV6, ZNF821, GINS2, KIF22, ASB2, CCNB1, NKG7, SERPINF1, CDCA2, PXMP2, STAU2, ABHD4, MAPRE3, ELL2, ELOVL7, NFIA, ADAM9, FAM20A, WLS, UBE2L6, RNF19B, TMEM108, GRTP1, NFE2L2, STX11, KLRG1, SLC16A5, CTTN, CASP4, ADAM8, ATP8B4, PEBP1, APLP1, ZDHHC2, ANXA2, HMMR, RNF43, ITGB8, DNASE1L3, CNN3, CD160, ETS2, TOX, KIF13A, RAB39B, SERHL2, GPR146, AREG, PTPN13, KCTD17, DTL, TMEM140, TTN, ACVRL1, ARHGAP26, FRMD4B, DMWD, PLCB4, ITGB1, CYSLTR2, NTRK3, S100A6, NAV2, PAWR, TSPAN3, CA5B, CHD7, NEDD4L, CXCR3, MAF, IFNG, HIC1, LGALS3, ACOT7, GEM, FBXW8, DENND2C, H3C3, OSBPL3, SAMSN1, LIMA1, DTX4, ICOS, IL1R2, CD200, GNG2, ACTR6, KIF11, MOB3B, OTUD1, IGF2BP2, CEP55, KCNK6, C3orf80, AURKB, IFT43, EMP1, CYBB, TIAM1, ADCY6, TBC1D16, IL2RA, CDKN2C, ENC1, HIF1A, BMPR1A, CD74, LXN, RORA, POU2F2, TDRP, PTGER2, CCNB2, GJB2, CCR4, LILRB4, HIP1R, CASP1, LDLRAD4, ZC2HC1A, CRMP1, GRN, UGCG, SLC68A1, ISG20, CCR2, YBX3, CD22, GZMA, UNC119, TXK, SOX4, KIF20A, SDCBP2, DAPL1

Column: JEM_20161104_TableS1.xls-f-Supplementary_Table_1
Caption: Table S1 (Excel file)
Genes (89): KLF9, CAMK2D, PADI2, ZC3H12C, TRPS1, ITM2C, GDPD5, DAAM1, TERT, ERGIC1, ACSS2, SGK1, TMEM158, ARL4C, SHE, IGF1R, NRIP1, ZNF827, RUNX3, PHLPP1, DUSP4, HIVEP3, IPO11, METTL9, MCUB, PHF20L1, CRTAM, LMNTD2, IL1RN, BBS9, IZUMO1R, QPCT, FABP2, PRKD3, VAV2, MXD4, MYCBP, TYROBP, RNF216, CDC14B, HID1, ADGRG3, CDR2, MORN2, ETV5, PAG1, CAMKMT, ZNF519, C1QTNF6, SPEG, EPHX1, LRRC75B, FAM78A, SGMS1, ADD3, KIF21A, SLC9B2, MED12L, CPQ, RTN4RL1, RNF135, DSE, HS3ST3B1, STARD10, MBOAT1, ITGB3, GTF2I, PDE8A, MMD, KIF7, GATA1, DHRS13, TNFRSF9, TASP1, CALCRL, ETFBKMT, IL7R, MARCHF3, MED7, IFNGR1, SEMA4A, MPEG1, DHDH, TMEM71, TLCD5, CYP2S1, DYNLT2B, TMTC3, SYP

Column: JEM_20161104_TableS1.xls-g-Supplementary_Table_1
Caption: Table S1 (Excel file)
Genes (174): IRF5, UGP2, DSCAM, CPE, MZB1, PLAGL2, NRN1, LHFPL6, CC2D2A, SPRY1, IL36R, DDX43, TP53I11, DNPH1, RASGEF1B, ANKRD55, SH3GL3, OSGIN1, CAPG, GSN, SV2A, ITK, YDJC, ZNF467, RASSF3, SLC35D1, RPS6, HLA-DOA, COL15A1, NCOA7, TRAF1, GPD2, GSTO1, MYO3B, SLC22A5, SPECC1, SLC14A1, LTA, PRPS1L1, BICD1, RANGRF, LRIG1, AHCYL2, GBP3, FAH, GIMAP7, IKZF3, TGFBR1, HAUS6, CD40LG, DNAH7, LIAT1, WASHC4, CNRIP1, RARRES2, P2RY10, APPL2, ARHGEF5, STRA6, EPCAM, IL10, SH3BGRL2, IGSF6, CCR9, ENTPD5, NEFH, CACNB3, CFAP251, CSNK1E, NR4A2, EPB41L1, ATP6V0D2, ANKRD6, MATN2, PDE3B, TRIM36, IRF8, MCM8, MFSD6, LAIR1, MFGE8, TWSG1, C1QTNF12, MGMT, BANK1, SETD4, USP27X, VPS54, SLC22A2, TUBB2A, DENND3, PDZK1IP1, VAV3, GBP4, NCF1, PGPEP1L, HDGFL3, PIP5K1B, RAD54L, DDC, PXMP4, ADAMTS6, ZNF608, IMMP2L, IKZF4, SOCS5, KLHL5, ZCCHC3, SLAMF1, ALPL, RECK, ENPP1, SEMA4F, PAQR7, SP6, ST3GAL6, PHTF2, RGCC, TGIF1, TMTC4, VEGFC, BCAS1, HDAC9, FCGR2A, TBC1D30, GRB7, SDF2L1, SERPINC1, NTN4, CTIF, NUCB2, PELI2, BLTP3A, NOD1, SYNE2, LCLAT1, CREM, PRDM1, REC8, ARL5A, SDC4, PNKD, BCL2L2, FHIP1A, RCN1, MAPK12, MANSC1, GPX7, DUSP1, NEB, DKK3, HOXB4, CD81, THEMIS, PMEPA1, EMB, YPEL2, HSPB1, CD8A, ORAI2, CD79B, ALOX15B, SMYD2, GPHN, AOPEP, STK26, HGF, SOX12, RALGDS, ZNF14, NBEAL1, ATP6V0A1, FSD1L, NCMAP
